Gene lists read by software from the paper's tables and supplementary files (Rummagene). Names were converted to human gene symbols, whatever the organism studied; row order is not kept.

Genes (301): ACACA, ACADS, ACVRL1, AKT1, AKT1S1, AMER3, ANXA7, AOX1, AR, ARAF, ARHGEF12, ARID1A, ARID2, ARMH3, ASNS, ATF7IP2, ATM, ATRX, BAD, BAK1, BAP1, BAX, BCL11B, BCL2, BCL2L1, BCL2L11, BCOR, BECN1, BID, BIRC2, BRAF, BRCA2, BUB1B, CARS1, CASP7, CAV1, CBFA2T3, CBL, CCNB1, CCND1, CCND2, CCNE1, CCNE2, CD1D, CD209, CD44, CDH1, CDH2, CDH3, CDK1, CDK4, CDK6, CDKN1A, CDKN1B, CDKN2A, CDKN2C, CHEK1, CHEK2, CIC, CLDN7, CMA1, CNOT1, COL6A1, CPEB4, CREB3L1, CREBZF, CTNNB1, CYP11A1, DDX5, DDX6, DICER1, DLC1, DLX6, DNMT3A, DOCK5, DVL3, ECT2L, EEF1A1, EEF2, EEF2K, EGFR, EIF4E, EIF4EBP1, EIF4G1, EMG1, EPS8L1, ERBB2, ERBB3, ERRFI1, ESR1, ESR2, ETS1, FAM47C, FANCA, FASN, FGFR3, FIP1L1, FMR1, FN1, FOXM1, FOXO3, FUBP1, G6PC1, G6PD, GAGE2A, GAPDH, GATA3, GFRA4, GOLGA5, GOPC, GRHL3, H3-3A, HEATR3, HRAS, HSP90AA1, HSPA1A, HTRA2, HYCC2, IDH1, IDH2, IGFBP2, INF2, INPP4B, IRF4, IRS1, IRS4, ITGA2, JUN, KCNJ15, KDR, KIT, KLF6, KLK2, KMT2A, KRAS, KRT13, KRT15, KRT3, KRTAP5-3, LCK, LGALS13, LUM, MACC1, MAF, MAP2K1, MAP3K1, MAP3K12, MAPK1, MAPK14, MAPK9, MDM2, MED9, MET, MORN5, MRE11, MS4A1, MTOR, MUC17, MX2, MYB, MYC, MYCN, MYH11, MYH8, MYO5A, MYT1, NAP1L2, NDRG1, NEU2, NF1, NF2, NFKB1, NIPBL, NKD2, NOTCH1, NRAS, NRG1, NUDT11, NUP210L, NUP98, NUTM1, OAS2, OR52M1, PAK1, PALB2, PARK7, PCNA, PDCD4, PDGFRA, PDHA1, PDK1, PEA15, PECAM1, PGR, PIK3CA, PIK3R1, PLCG1, POM121, PPP2R1A, PRCC, PRCP, PRDX1, PREX1, PRG4, PRKAA1, PRKCA, PRKCB, PRKCD, PROKR2, PTEN, PTPN11, PTPRK, PXN, QKI, RAB25, RAD50, RAD51, RAF1, RASGRF2, RB1, RBM15, RBPJ, RECQL4, REN, RFX4, RICTOR, ROS1, RPL22, RPL5, RPS6, RPS6KA1, RPS6KB1, RPTOR, RSPO3, SACK1D, SDHA, SEMG1, SERPINE1, SERPING1, SETD2, SHC1, SLC26A3, SLC35A2, SLC6A3, SMAD1, SMAD3, SMAD4, SMARCA4, SOX2, SOX4, SQSTM1, SRC, SRPX, SRSF1, STAG2, STAT3, STAT5A, STK11, STMN1, SYK, TCF12, TCL1A, TERT, TFRC, TGM2, TIGAR, TLR6, TMEM184A, TMEM216, TMPRSS6, TNFAIP3, TNFRSF9, TNRC18, TP53, TP53BP1, TPX2, TREML2, TRERF1, TRIP11, TRPV6, TSC1, TSC2, TSHR, TYRP1, WHR1, WRN, WWTR1, XRCC1, XRCC5, YAP1, YBX1, YWHAB, YWHAE, YWHAZ, ZBTB20, ZDHHC4, ZMIZ1, ZNF292, ZNF41, ZNF512B, ZNF709
Column: 41598_2017_11817_MOESM2_ESM.xlsx-GBM_Integrated-Feature_name
Caption: expression features. Details of these datasets are presented in Methods and Tables S1 and **S2**  Table S2

Genes (279): ABL1, ACACA, ACKR3, ACTL6B, ACVRL1, ADAR, AKT1, AKT1S1, ANXA1, ANXA7, AQP12A, AR, ARAF, ARID1A, ASNS, ATM, ATP1A1, AXL, BAD, BAK1, BAP1, BAX, BCL10, BCL11B, BCL2, BCL2A1, BCL2L1, BCL2L11, BCL7A, BECN1, BID, BIRC2, BRAF, BRCA1, BRCA2, BRD3, BRD4, CARD11, CASP3, CASP7, CASP8, CASP9, CASZ1, CAV1, CBFA2T3, CBFB, CCNB1, CCND1, CCNE1, CCNE2, CDC42EP1, CDH1, CDH2, CDH3, CDK1, CDKN1A, CDKN1B, CDKN2A, CHEK1, CHEK2, CLDN7, CLIP1, COG3, COL6A1, COPS5, CTCF, CTNNA1, CTNNB1, DIABLO, DICER1, DIRAS3, DPP4, DVL3, EEF2, EEF2K, EGFR, EIF4E, EIF4EBP1, EIF4G1, ENY2, EPPK1, ERBB2, ERBB3, ERC1, ERCC1, ERCC5, ERRFI1, ESR1, ETS1, ETV4, EYS, FANCA, FASN, FAT1, FBXW7, FCGR1A, FGFR2, FH, FN1, FNBP1, FOXA1, FOXM1, FOXO3, FRMPD2, G6PD, GAB2, GAPDH, GATA3, GATA6, GOLGA5, GPHN, GPRIN2, GPS2, HNF1A, HRAS, HRNR, HSP90AA1, HSPA1A, ICOSLG, IGFBP2, IKBKB, IL1RAP, IL6ST, INPP4B, IRF1, IRF4, IRS1, IRS4, ITGA2, JAK2, JUN, KAT2A, KCNN3, KDM5A, KDM6A, KDR, KIT, KMT2C, KRAS, LCK, MAP2K1, MAP2K4, MAP3K1, MAPK1, MAPK14, MAPK8, MAPK9, MAX, MED23, MEN1, MET, METTL23, MRE11, MS4A1, MSH2, MSH6, MTOR, MUC6, MYB, MYC, MYH11, MYH9, NBPF9, NCDN, NCKIPSD, NCOR1, NCOR2, NDRG1, NF1, NF2, NFKB1, NKX2-1, NLGN3, NOTCH1, NRAS, NRG1, NUP214, NUTM2B, PAFAH1B2, PARK7, PARP1, PAX2, PCNA, PCSK7, PDCD4, PDK1, PEA15, PECAM1, PGR, PIK3CA, PIK3R1, POLE, POU2AF1, PRDX1, PREX1, PRKAA1, PRKCA, PRKCB, PRKCD, PTEN, PTPN11, PXN, RAB25, RAB42, RAD50, RAD51, RAD51B, RAF1, RALGDS, RB1, RBM15, RBMX, RHOA, RICTOR, RPL5, RPS6, RPS6KA1, RPS6KB1, RPTOR, RUFY1, RUNX1, SCD, SDHA, SDHD, SERPINE1, SETD2, SF3B1, SHC1, SLC1A5, SMAD1, SMAD3, SMAD4, SNAI1, SP3, SPEN, SQSTM1, SRC, SRSF1, STAT3, STAT5A, STK11, STMN1, SYK, TBL1XR1, TBX3, TCF3, TCL1A, TCP11, TERT, TFE3, TFRC, TGM2, TGS1, TIGAR, TP53, TP53BP1, TPP2, TRIM33, TRIP11, TSC1, TSC2, TUBA1B, USP36, WWTR1, XBP1, XRCC1, XRCC5, YAP1, YBX1, YWHAB, YWHAE, YWHAZ, ZBTB16, ZBTB7C, ZCCHC8, ZFP36L1, ZFP36L2, ZMYM3, ZNF362
Column: 41598_2017_11817_MOESM2_ESM.xlsx-BRCA_Integrated-Feature_name
Caption: expression features. Details of these datasets are presented in Methods and Tables S1 and **S2**  Table S2

Genes (316): ACACA, ACSF2, ACVRL1, ADAR, AKT1, AKT1S1, ALMS1, ANXA1, ANXA7, AR, ARAF, ARHGAP35, ARHGEF12, ARID1A, ARID1B, ASNS, ASPSCR1, ATM, ATP5F1A, AXIN2, BAD, BAK1, BAP1, BAX, BCL11B, BCL2, BCL2L1, BCL2L11, BCL6, BCLAF1, BECN1, BID, BIRC2, BIRC3, BRAF, BRCA2, BRIP1, CA9, CACNA1C, CANT1, CASP7, CASP8, CAV1, CBFA2T3, CBL, CCNB1, CCND1, CCNE1, CCNE2, CD79B, CDH1, CDH2, CDH3, CDK12, CDKN1A, CDKN1B, CDKN2A, CDX2, CEP43, CFAP44, CHEK1, CHEK2, CHN1, CLDN7, CLTC, COL6A1, COPS5, COX6C, CREB1, CTNNB1, CUL3, DDX10, DDX5, DDX6, DIABLO, DICER1, DIRAS3, DNAJA3, DNMT3A, DVL3, ECT2L, EEF2, EEF2K, EGFR, EIF3E, EIF4A2, EIF4E, EIF4EBP1, EIF4G1, ELOC, EPS15L1, ERBB2, ERBB3, ERBB4, ERCC1, ERRFI1, ESR1, ETS1, ETV5, EXT1, EZR, FANCA, FANCD2, FASN, FAT1, FGFR4, FH, FLI1, FLT3, FLT4, FN1, FOXM1, FOXO1, FOXO3, G6PD, GAB2, GAPDH, GATA3, GLS, GNA11, GOLGA5, GPHN, GPR50, GYG1, GYS1, H3-3A, H3-3B, HEY1, HIF1A, HLF, HOXD11, HOXD13, HSP90AA1, HSPA1A, IDH1, IGFBP2, INPP4B, IRS1, ITGA2, JUN, KCNJ5, KDM5C, KDM6A, KDR, KIT, KLF6, KMT2A, KRAS, LCK, LCP1, LDHA, LDHB, LHFPL6, LPP, MAF, MAP2K1, MAP2K2, MAP3K13, MAPK1, MAPK14, MAPK8, MAPK9, MAX, MECOM, MET, MLLT10, MRE11, MS4A1, MSH2, MSH6, MSI2, MT-CO2, MTOR, MYB, MYC, MYD88, MYH11, MYH9, NASP, NBN, NCKIPSD, NCOA2, NDRG1, NEFH, NF2, NFE2L2, NFKB1, NIPBL, NOM1, NOTCH1, NPM1, NRAS, NRG1, NSD1, NUDT11, PAFAH1B2, PAM, PARD6B, PARK7, PARP1, PBRM1, PCF11, PCK1, PCNA, PCSK7, PDCD4, PDK1, PEA15, PECAM1, PGR, PIK3CA, PIK3R1, PKM, PMS1, PODXL, POU2AF1, PPARG, PRDX1, PREX1, PRKAA1, PRKAR1A, PRKCA, PRKCD, PRRT2, PTEN, PTPRK, PXN, PYGB, PYGL, PYGM, RAB25, RAD21, RAD50, RAD51, RAD51B, RAF1, RAI1, RANBP17, RB1, RBM15, RECQL4, RHOA, RICTOR, RILPL1, RIMBP3, RNF213, RNF43, RPS6, RPS6KA1, RPS6KB1, RPTOR, RSPO2, RSPO3, RUNX1T1, SCD, SDHB, SDHD, SERPINE1, SETD2, SF3B1, SH3GL1, SHC1, SLC23A1, SLC6A14, SLF2, SMAD1, SMAD3, SMAD4, SMARCA4, SMARCB1, SNAI1, SOX2, SQSTM1, SRC, SRGAP3, SRSF1, SRSF2, STAG2, STAT3, STAT5A, STK11, STMN1, SYK, TBL1XR1, TCF3, TCL1A, TERT, TFRC, TGM2, TLX3, TMEM131L, TNFAIP3, TP53, TP53BP1, TRIP11, TSC1, TSC2, TSHR, TTF1, TUBA1B, TXNIP, UBR5, VHL, WASL, WWTR1, XBP1, XPC, XRCC1, XRCC5, YAP1, YBX1, YWHAB, YWHAE, YWHAZ, ZBTB16, ZNF814
Column: 41598_2017_11817_MOESM2_ESM.xlsx-KIPAN_Integrated-Feature_name
Caption: expression features. Details of these datasets are presented in Methods and Tables S1 and **S2**  Table S2

Genes (258): ACACA, ACADS, ACVRL1, AKT1, AKT1S1, AMER3, ANXA7, AOX1, AR, ARAF, ARHGEF12, ARID1A, ARMH3, ASNS, ATF7IP2, ATM, BAD, BAK1, BAP1, BAX, BCL11B, BCL2, BCL2L1, BCL2L11, BCOR, BECN1, BID, BIRC2, BRCA2, BUB1B, CARS1, CASP7, CAV1, CBFA2T3, CBL, CCNB1, CCND1, CCND2, CCNE2, CD1D, CD209, CD44, CDH1, CDH2, CDH3, CDK1, CDK4, CDK6, CDKN1A, CDKN2C, CIC, CLDN7, CMA1, CNOT1, COL6A1, CPEB4, CREB3L1, CREBZF, CTNNB1, CYP11A1, DDX5, DDX6, DICER1, DLC1, DLX6, DNMT3A, DOCK5, DVL3, ECT2L, EEF1A1, EEF2, EEF2K, EIF4E, EIF4G1, EMG1, EPS8L1, ERRFI1, ESR2, ETS1, FAM47C, FANCA, FASN, FGFR3, FIP1L1, FMR1, FN1, FOXM1, FUBP1, G6PC1, G6PD, GAGE2A, GAPDH, GATA3, GFRA4, GOLGA5, GOPC, GRHL3, H3-3A, HEATR3, HRAS, HSP90AA1, HSPA1A, HTRA2, HYCC2, IDH1, IDH2, IGFBP2, INF2, INPP4B, IRF4, IRS1, IRS4, ITGA2, JUN, KCNJ15, KIT, KLF6, KLK2, KMT2A, KRAS, KRT13, KRT15, KRT3, KRTAP5-3, LCK, LGALS13, LUM, MACC1, MAF, MAP3K1, MAP3K12, MAPK1, MAPK14, MAPK9, MDM2, MED9, MORN5, MRE11, MS4A1, MUC17, MX2, MYB, MYCN, MYH11, MYH8, MYO5A, MYT1, NAP1L2, NDRG1, NEU2, NF2, NFKB1, NIPBL, NKD2, NRG1, NUDT11, NUP210L, NUP98, NUTM1, OAS2, OR52M1, PAK1, PALB2, PARK7, PCNA, PDCD4, PDHA1, PECAM1, PGR, PIK3R1, PLCG1, POM121, PPP2R1A, PRCC, PRCP, PRDX1, PREX1, PRG4, PRKCB, PRKCD, PROKR2, PTPN11, PTPRK, PXN, QKI, RAB25, RAD50, RAD51, RASGRF2, RBM15, RBPJ, RECQL4, REN, RFX4, ROS1, RPL22, RPTOR, RSPO3, SACK1D, SDHA, SEMG1, SERPINE1, SERPING1, SHC1, SLC26A3, SLC35A2, SLC6A3, SMAD1, SMAD3, SMAD4, SMARCA4, SOX2, SOX4, SQSTM1, SRPX, SRSF1, STAG2, STAT3, STAT5A, STK11, STMN1, SYK, TCF12, TCL1A, TERT, TGM2, TIGAR, TLR6, TMEM184A, TMEM216, TMPRSS6, TNFAIP3, TNFRSF9, TNRC18, TP53BP1, TPX2, TREML2, TRERF1, TRIP11, TRPV6, TSC1, TSHR, TYRP1, WHR1, WRN, WWTR1, XRCC1, XRCC5, YWHAB, YWHAE, YWHAZ, ZBTB20, ZDHHC4, ZMIZ1, ZNF292, ZNF41, ZNF512B, ZNF709
Column: 41598_2017_11817_MOESM4_ESM.xlsx-GBMLGG_Integrated_Risk_Scores-Feature
Caption: was performed on these scores to identify pathways enriched with prognosis-associated transcripts26 (See Table **S4**)  Table S4

Paper: PMC5601479
